Source: Rummagene, which extracts columns of genes from supplementary tables. Genes are given as human symbols even where the study used another organism, and not in the table's order.

Genes (117): ABCC6 ABCE1 AGR2 APCS ASGR1 B3GNT2 BAG6 BIK BRD1 C1R CA9 CBR3 CD36 CDK2 CHMP4C CREBBP CRKL CUL5 DAB1 DAB2 DCPS DEFA1 DERA DERL1 DLK2 DNAJB11 ECHDC1 EGFL6 EGFR ELAVL1 ENO1 ENO2 EP300 FASN FBXO25 FCAR FCGR1A FCGR3A FCGRT FGF11 FURIN GINM1 GLO1 GRAMD1A H4C1 HCFC1 HECW2 HNRNPA1 HSPA5 HTR3A HUWE1 IFI16 IKBKG IRF3 ITGA4 ITM2A KRAS LDLR LDLRAP1 LRPAP1 MALL MCM2 MGAT4C MNDA MOV10 MTIF3 MYC MYD88 MYLIP NADK2 NDUFA11 NDUFV1 NHLRC2 NINJ1 NOS1AP NR4A1 NXF1 PCK1 PCK2 PDIA3 PF4 PIH1D1 PNP PPME1 PRG2 PRG3 PXYLP1 RAB5A RCHY1 RNF4 SBDS SERPINA5 SERPINB8 SGTB SH2D3C SHOC2 SIRT7 SNX17 SPRING1 SREBF2 SYK TAFA3 TLE5 TNIP2 TNMD TSPO2 TYW3 UBE2I UBR5 UCHL5 UPK2 UST VIRMA VTI1B WNT7A ZFP41 ZNF408
Column: 12010_2022_3928_MOESM5_ESM.xlsx-TABLE_S7-Unnamed_2
Caption: furin. All the target proteins examined in this study are of antiviral FDA drugs (**supplementary table S7 and S8**)  (XLSX 45 kb)

Genes (729): AATF ABCB7 ABHD11 ABHD17A ABLIM1 ACAD8 ACAT1 ACAT2 ACO2 ACSM1 ACTB ACTG1 ADIPOQ ADISSP AEBP2 AGO2 AGO3 AKAP9 ALG12 ALG3 ALG9 ANKIB1 ANKRD17 ANXA4 AP1M2 AP2M1 AP5S1 APLP1 APP ARF6 ARID4A ARID4B ARL14 ASF1B ASH2L ASNSD1 ATE1 ATF4 ATF5 ATG9A ATMIN ATP2A1 ATP5F1D ATP5PF ATP6V1G1 BABAM1 BAG6 BBC3 BCL2 BCL2L2 BICRA BMP10 BMS1 BRD7 BRD8 BSG BTF3 BZW1 BZW2 C1D C1QBP C1orf162 C1orf50 C22orf39 C9orf153 CALM1 CALM2 CALM3 CAMK2D CANX CAPRIN1 CARM1 CAV2 CBLL1 CCDC120 CCDC178 CCDC86 CCDC90B CCDC93 CCHCR1 CCNA2 CCP110 CCPG1 CCT2 CCT4 CCT5 CD163 CDC25A CDC42BPA CDK14 CDK5RAP1 CDK5RAP2 CDK8 CEP131 CEP135 CEP250 CEP290 CEP350 CEP43 CETN3 CFAP92 CHAF1A CHCHD1 CHD1 CHEK2 CHMP2B CKAP5 CLCN7 CLDN19 CLEC7A CLPX CLTC CLVS2 CMTR1 CNFN COPS4 COTL1 COX15 CPNE3 CPOX CPSF3 CPSF7 CPT1A CREB1 CRTC3 CS CSK CTSB CUX1 CYBA CYP3A5 DAB1 DBX1 DCAF7 DCTN2 DDOST DDX1 DDX10 DDX21 DDX3X DDX59 DEDD2 DENND5B DHX37 DIDO1 DIMT1 DLAT DNAJA1 DNAJB9 DOLPP1 E2F4 E2F7 EDDM3A EED EEF1AKMT1 EIF2AK4 EIF2B1 EIF3A EIF3B EIF3C EIF3D EIF3E EIF3F EIF3G EIF3H EIF3I EIF3J EIF3K EIF3L EIF3M EIF4B EIF4E2 ELAVL1 ELAVL2 ELF2 ELOC EMC6 EMSY ENO1 EPC1 EPC2 EPHA6 ERC1 ERG28 ERGIC1 ERLIN1 ERLIN2 EXOSC3 EXOSC5 EXOSC8 EXT1 EZH2 FAF2 FAHD1 FAM193A FAM3C FASN FBN2 FCAR FCGR1A FCHO2 FDFT1 FH FIBP FKBP1A FLCN FLII FOXO3 FRAS1 FREM2 FSCN1 FURIN FXR1 GATA6 GATAD1 GCN1 GID8 GIGYF2 GINS3 GIPC1 GLA GLCE GMPS GNA12 GNAI1 GNAL GNAS GNB5 GOLGA2 GOLGA3 GOLGB1 GORASP1 GPHN GPI GPS2 GPX1 GSN GSS GTF2F2 GTPBP2 HAUS2 HBA2 HCK HDAC3 HDAC6 HECTD1 HERC1 HERC2 HEXIM1 HLA-A HLA-B HLA-C HMGCR HMGCS1 HNRNPA0 HNRNPDL HNRNPM HNRNPUL1 HOXC6 HS6ST2 HSBP1 HSD17B7 HSP90B1 HSPA14 HSPA1L HSPA5 HSPD1 HTRA2 HYLS1 IDE IFTAP IKBKE IMP4 IMPA2 IMPDH2 ING3 INPP4A INSIG1 IPO5 IQCC IRF3 IRS4 ISLR ITIH2 JAGN1 JAKMIP1 KAT2A KDM4A KDM5C KEAP1 KIF21B KMT2A KMT2B KPNA2 KPNA3 KPNA4 KRT6C LAMTOR4 LAMTOR5 LAP3 LARP4B LARP7 LAS1L LAT LCMT1 LDHA LDHB LDLR LHFPL5 LIMCH1 LIMS1 LMO7 LPCAT1 LRCH2 LRCH3 LRIF1 LRPAP1 LRRFIP2 LSS MACROH2A2 MAEA MAGEB17 MAGED1 MAGED2 MAGT1 MANF MAP4 MARK2 MARK3 MASP1 MATCAP1 MAX MBTD1 MBTPS2 MCM8 MDH1 MEIS2 MEPCE METTL16 MIB1 MIF MIPOL1 MKRN2 MKRN3 MLX MMGT1 MMP14 MNAT1 MNT MON2 MORC2 MPC1 MPHOSPH10 MRPL11 MRPL33 MRPL43 MRPL51 MRPS5 MSL2 MSMO1 MST1 MT-CO2 MT-ND4L MTAP MTF1 MTF2 MTHFD2 MTMR3 MYH10 MYH14 MYH8 MYH9 MYL6B MYLIP MYLK2 MYO18A MYO1E MYO5A MYO5B MYO6 N4BP2L2 NBR1 NCOA1 NDUFA10 NDUFAF6 NDUFS1 NDUFS2 NEK9 NEMF NETO2 NEURL4 NEUROG3 NFYB NGDN NIN NINL NKTR NMB NOL10 NOMO3 NOP2 NPAP1 NPEPPS NPHP3 NRARP NRSN1 NSDHL NSUN2 NUP210 NUP62 NXPH3 OAZ1 OCIAD2 OLA1 OR56A4 OSGEPL1 OTUD5 OXGR1 P4HB PABIR1 PACS1 PADI3 PALM PAPOLG PARN PARP1 PCDH12 PCDH17 PCDH20 PCDH7 PCK1 PCM1 PCNT PCSK9 PDE4DIP PDHA1 PDHB PDIA4 PDLIM1 PDZD11 PEG10 PELO PELP1 PEX14 PFDN5 PHB1 PHB2 PHETA2 PHF12 PHLDB2 PHLPP1 PIBF1 PLEKHA5 PLK1 PNP PNPO POLA1 POLA2 POLDIP2 POLE3 POLR2B POLR2L PPIA PPIB PPIG PPIH PPIL3 PPP1R12B PPP4R2 PPTC7 PREPL PREX2 PRIM1 PRIM2 PRKACA PRKAR2A PRMT2IP PROSER3 PRPF40B PSAT1 PSMA2 PSMA4 PSMA5 PSMB1 PSMB4 PSMB7 PSMC1 PSMC2 PSMC4 PSMC5 PSMD12 PSMD14 PSMD2 PSMD5 PSMD6 PTP4A1 PTPN11 PTPRN2 PUM3 PUS3 RAB11FIP3 RAB18 RAB1A RACK1 RANBP10 RANBP3 RANBP9 RAP1GDS1 RB1CC1 RBM41 RBM48 RBM5 RBX1 RCAN3 RCHY1 RDX RECQL5 REDIC1 REG3G RER1 RFC2 RIC8A RIPK1 RMND5A RNF170 RNF5 RNF8 RNH1 ROMO1 RPL10A RPL10L RPL14 RPL23 RPL38 RPL4 RPLP0 RPLP1 RPLP2 RPP38 RPRM RPS15A RPS3 RPS3A RPS6 RSRP1 RYBP SACM1L SAFB SAMD1 SAP30 SAR1A SART3 SBNO1 SCRN2 SELENBP1 SEPHS1 SERBP1 SERF2 SERPING1 SERPINH1 SETD1B SETD2 SF3A1 SFXN1 SGF29 SIGMAR1 SIN3B SINHCAF SIRT1 SIRT2 SIRT5 SKP1 SLC16A10 SLC1A5 SLC25A1 SLC25A10 SLC25A36 SLC26A2 SLC26A6 SLC46A3 SLC52A2 SLFN11 SLU7 SMARCD1 SMCHD1 SMG8 SMG9 SMURF1 SNAPC2 SNAPC3 SNRNP48 SNRPD1 SNRPF SNTB2 SNW1 SNX17 SOD2 SP3 SPART SPEN SPIN1 SPOP SPTLC1 SQLE SQSTM1 SREBF2 SRP19 SRP72 SRPRB SRRM1 SS18 SSR3 STH STING1 STIP1 STOML2 STRAP STRN3 STT3B SUDS3 SURF4 TADA2B TAF4 TAX1BP1 TBCB TBK1 TBL3 TCP1 TERF1 TES TFEC THRA THRB TIMM10B TIMM21 TIMM22 TIMMDC1 TK2 TLE1 TLE3 TLNRD1 TLR7 TM9SF2 TMEM121 TMEM126B TMEM165 TMEM177 TMEM33 TMEM43 TMOD1 TNPO1 TNRC6C TOLLIP TOM1 TOM1L2 TP53 TPM1 TPM4 TPSAB1 TPSB2 TRAF3 TRAF7 TRAPPC4 TRIM4 TRMT1 TRMT44 TRMU TRRAP TSC22D3 TSN TYSND1 UACA UBA3 UBA5 UBC UBE2I UBE4B UBR5 ULBP3 UROS USP10 USP11 USP13 USP14 USP16 USP2 USP3 USP54 USP7 USP9X VARS2 VDAC1 VIRMA VKORC1 VMA12 VPS35 VSTM1 WBP1L WDR20 WDR26 WDR48 WDR83 WDR89 XAB2 XPA XPNPEP3 YBEY YKT6 YPEL5 YTHDF2 YWHAQ ZC3H7A ZCWPW1 ZDHHC18 ZHX1 ZMYM1 ZNF106 ZNF292 ZNF318 ZNF346 ZNF410 ZNF415 ZNF486 ZNF581 ZNF598 ZNF609 ZNF629 ZNF746 ZNRD2
Column: 12010_2022_3928_MOESM5_ESM.xlsx-TABLE_S7-Unnamed_3
Caption: furin. All the target proteins examined in this study are of antiviral FDA drugs (**supplementary table S7 and S8**)  (XLSX 45 kb)

Paper: PMC9066385
